Paper: PMC2895958
Gene lists read by software from the paper's tables and supplementary files (Rummagene). Names were converted to human gene symbols, whatever the organism studied; row order is not kept.

Column: v1.xml-Table_1-Associated_gene
Genes (11): ADAMTS14, BCL2L14, DRC8, ENOX1, MAP3K19, PARP11, PID1, SH3GL2, SIPA1L3, TTC7A, ZNF615

Column: v1.xml-Table_2-Associated_gene
Genes (7): CLDN8, EPM2A, IRS2, IRX1, KCNJ6, LAPTM5, PTPRG

Column: v1.xml-Table_3-Associated_gene
Genes (19): CCDC54, CDH7, CHMP1B, DNASE2B, ERBB4, ERCC2, GCFC2, LMBR1, MORC1, MSRA, PAPSS2, PRSS16, RORA, SEMA3C, SGIP1, SIPA1L2, TIAM1, UCP3, ZNF248

Column: v1.xml-Table_4-Candidate_gene
Genes (6): ACE, CASR, CYP19A1, DRD2, LEPR, MC4R

Column: v1.xml-Table_5-Gene_associated_with_SNP
Genes (7): ADAMTS10, ATP10A, CDH7, GALNT14, SCOC, SMC2, TOP1

Column: v1.xml-Table_6-Unnamed_1
Genes (7): CYP19A1, DNASE2B, ERCC2, LEPR, PAPSS2, PRSS16, SGIP1
